Gene lists read by software from the paper's tables and supplementary files (Rummagene). Names were converted to human gene symbols, whatever the organism studied; row order is not kept.

Genes (93): BLOC1S4 MYL9 COMP PTPN6 FN1 PIK3CB RAP2B TLN1 MPL PLSCR1 PLEK CD40LG PF4V1 AXL FIBP DGKH DGKG ITGA2B TSPAN32 FGG PPIA ITGB3 ADRA2B GP1BB DGKE P2RY12 PF4 HSPB1 FLNA BLOC1S3 DGKA CD40 SRC MYH9 GP1BA ADRA2A HRG PIK3CA PLCG2 P2RX1 F2RL2 GNAS PDGFRA FZD6 COL3A1 SLC7A11 PIK3CG DGKQ DGKD VWF ADAMTS13 FGA MERTK FGB ACTB VCL PDPN GP6 F2 SAA1 WNT3A UBASH3B CD9 TREML1 VAV1 MAPK14 CSRP1 DGKI ACTG1 DGKZ F2R IL6 VAV3 VAV2 FERMT3 MYL12A F2RL3 GATA1 TYRO3 ENTPD2 DGKK P2RY1 ADRA2C METAP1 SYK ILK HBB LCK CLIC1 STXBP3 SRF STXBP1 PEAR1
Column: Table1.XLSX-platelet_activaction_gene-DGKB
Caption: Click here for additional data file

Genes (80): MYH9 DGKG PEAR1 HSPB1 UBASH3B AXL FERMT3 RAP2B VAV3 TYRO3 BLOC1S3 PDPN GNAS VCL ITGB3 P2RY1 VAV1 FIBP TLN1 LCK TSPAN32 MERTK METAP1 GP1BA TREML1 FZD6 PLCG2 FGA P2RX1 IL6 PDGFRA SRC ADAMTS13 SYK ADRA2C VWF DGKZ DGKE PIK3CG F2R F2 PPIA SAA1 CSRP1 PTPN6 MPL F2RL2 FGG ENTPD2 DGKD ILK FN1 CD40 F2RL3 FLNA GP6 CLIC1 PLEK STXBP3 ITGA2B DGKI COL3A1 MYL9 DGKQ DGKA DGKH P2RY12 ACTB COMP ADRA2B CD9 FGB STXBP1 DGKB PIK3CA CD40LG HBB SRF BLOC1S4 VAV2
Column: Table1.XLSX-PLT_activaction-related_lncRNAs-Plt
Caption: Click here for additional data file

Paper: PMC9515443
